Paper: PMC9548572
Gene lists read by software from the paper's tables and supplementary files (Rummagene). Names were converted to human gene symbols, whatever the organism studied; row order is not kept.

Column: fonc-12-929763.nxml--Gene
Caption: and the copy number variation (CNV) number was 19.6 ( Figures 2A, B and **Table 1**)  Mutations detected by NGS in this patientTP53NOTCH1KMT2DHNF1ASMARCA4LRP1BRETKDM5AEGFR
Genes (9): EGFR, HNF1A, KDM5A, KMT2D, LRP1B, NOTCH1, RET, SMARCA4, TP53
